Paper: PMC6827457
Gene lists read by software from the paper's tables and supplementary files (Rummagene). Names were converted to human gene symbols, whatever the organism studied; row order is not kept.

Column: peerj-07-8021-s005.docx-1-mRNA
Caption: results of the online prediction, we found that the miRNAs might interact with DElncRNAs (**Table S1**)  Supplemental Tables  Click here for additional data file
Genes (54): ABCC5, ABHD2, ABL2, ACSL4, ARK2C, BAMBI, BLTP1, CADM1, DDX55, E2F1, EZH2, FJX1, G6PD, HSPA13, INSIG1, ITCH, KDM1A, KIF23, KLF10, LRRC59, MAGI1, MAP3K9, MRPS23, MSMO1, NFE2L2, NIBAN1, PEA15, PFKP, PIK3R1, PLXNA1, PPP1R3B, PRDM1, RAPGEF4, RBL2, RREB1, S1PR1, SDHD, SGTB, SIK1, SMOC1, SORBS2, SOX4, STX6, TKT, TLCD3A, TOB1, TUBB2A, UBE2Q2, UBE2Z, UHMK1, YWHAZ, ZBTB7A, ZBTB9, ZNF532

Column: peerj-07-8021-s005.docx-1-Unnamed_1
Caption: results of the online prediction, we found that the miRNAs might interact with DElncRNAs (**Table S1**)  Supplemental Tables  Click here for additional data file
Genes (54): APC, ARID3B, AVL9, BCL2L11, BCL7A, C1S, CA2, CAMSAP2, CHAF1A, CKS2, CPEB3, CSE1L, DUSP10, EIF5, FBLIM1, FOS, GOLGA3, GPAM, GPD2, H2AX, HIC2, IL6R, IRAK1, KPNA2, LAMC1, LIFR, LOXL2, MAP1B, MARCKSL1, MCC, MCM4, MMD, MTSS1, OTUD7B, PEG10, PSD3, PTGFRN, PTP4A1, RAP2A, RBPMS2, RGPD4, SACS, SCAMP5, SEMA6D, SLC1A5, SLC7A1, SLC7A11, SQSTM1, TIAM1, TNFRSF21, TPD52L1, TRIM37, TULP4, USP3

Column: peerj-07-8021-s005.docx-1-Unnamed_2
Caption: results of the online prediction, we found that the miRNAs might interact with DElncRNAs (**Table S1**)  Supplemental Tables  Click here for additional data file
Genes (18): AHNAK2, CDH5, HMGB2, KAT2B, KLHDC10, LPCAT1, MCM7, MT1E, MYO1B, PLAU, PRRG4, SMARCD1, TRAPPC14, TSPAN12, VCAN, YWHAH, ZFP36L1, ZWINT

Column: peerj-07-8021-s005.docx-2-Gene
Caption: results of the online prediction, we found that the miRNAs might interact with DElncRNAs (**Table S1**)  Supplemental Tables  Click here for additional data file
Genes (10): CKS2, E2F1, EZH2, H2AX, HMGB2, KIF23, KPNA2, MCM4, MCM7, ZWINT
